Paper: PMC11030311
Source: Rummagene, which extracts columns of genes from supplementary tables. Genes are given as human symbols even where the study used another organism, and not in the table's order.

Column: media-2.xlsx-Table_1-Unnamed_1
Genes (442): KCNC1 RPS14 SMU1 RAN PTEN SLC8A2 RAP2C CNEP1R1 STAT1 RBX1 SNX12 TNPO2 SNRPC CTXN1 ILRUN ARF6 SKP1 FYN CBX5 AP2M1 SMAD4 PRPF19 SUMO2 RTF1 PABPC1L2B H3-3A EIF4A3 FKBP1A PPP2CA STXBP1 KLHL7 HNRNPK CUL3 RTL8C TUBB2B SNU13 PAFAH1B1 CREB1 SNRPD1 U2AF1 SMARCA5 PPP4C PPP2CB PSMD14 G3BP2 NRARP NCS1 SNRPG RPS25 KCNK12 DYNC1H1 CSTF3 RBBP4 PRMT1 CDK5 MARCHF5 UBE2I CSTF2 RAB6A KCNJ4 SF3B4 TUBB2A MCTS1 EIF4A2 WDR82 EIF2S3 HDAC3 FBXW11 PIK3CA PSMC5 KPNB1 EIF2S1 AHCYL1 KCNV1 FOXG1 EIF1AY SET PUF60 RHOG PDZD11 NUTF2 WDR13 KAT7 HMGA1 RPL10 ARF4 SNRPD3 UBE2A PFN2 PHF5A CARM1 PAK1 CALM1 ACTC1 PAK3 SPOP PPP2R5E CT45A1 CDK6 DR1 SEC61A1 CYRIB SRSF9 COPS2 GRB2 RAP1A SNRPD2 RPS5 NR2F1 PABPC1L2A EIF1 PRPS2 KCNJ6 TWIST2 UBE2G1 SRSF3 RPS6KB1 AKT3 SLC6A1 LSM2 RAP1B TUBG1 SH2D1A CPSF6 SPACA5B GNB1 MAP2K6 TOP1 YWHAE DYNLL2 LGALS7 CLCN4 NOVA2 RPS23 MEF2C PA2G4 TMSB4X CALM3 SRSF7 CDK1 RAB14 UBE2N ASB7 PTP4A2 MAT2A RPS9 HSD17B10 AGO1 ZNF595 DYNLL1 RBMX RHOB RPS3 RALA SULT1A4 ARF1 TLK2 PRPS1 ARL4C RAB11A RPS6KA3 STX1B TRIM39 HDAC2 PRRT1 PSMC2 UBE2D3 TXNL4A HPRT1 GAGE2C CUL5 BTK RACK1 SRSF2 YPEL5 HNRNPH1 PCBP2 PPP2R1A SGF29 ZMAT2 DHX9 UBE2L3 PEA15 TUBA1B COPS5 DKC1 KCNJ3 PPP2R2A KLHL15 RAB10 RAP2A PPTC7 AGO2 PPP1CA CSNK1A1 OTUD5 ABHD17C YEATS4 MAP2K4 AP2S1 CSK CNOT9 SLX1B NAA10 RRAGA PPP1CB GNAL SAT1 ARL8A RPL39 TRIM49D1 FAM50A MAPK14 TUBA1A PBX1 EIF4E UBE2Z CPSF4 RPS8 YWHAG PPP3R1 QKI UBTF KCNJ9 DAZAP1 DNM1 SLC25A5 ATP1A3 MAGED4 SF3A3 PPP1CC GNAQ ATP1A1 NRF1 DDX39B HSPE1-MOB4 XPO1 KCNA2 SRSF1 RPL38 CUL1 CYRIA UBE2K CELF2 DDX46 EEF1A2 HRK GK UBE2R2 UBE2E2 PURA KCTD9 NEDD8 EIF1B TUBB3 ARIH1 MED12 GNAZ AP2B1 HNRNPH2 CDC42 UBE2H THOC2 NRGN DDX3X TIAL1 NONO POU3F3 UBE2QL1 CABP1 AP1S2 GNB2 SPIN1 UBE2M NLGN3 UBE2Q1 WDR5 YPEL2 YWHAZ UBE2D1 KCNG1 ABCE1 RAB2A NCBP2 PSMA5 RPS28 MOB4 CDK8 SUV39H1 RIMS4 ETF1 ASF1A SUV39H2 USP27X PPP3CB HDAC8 CALM2 PLGLB1 CT45A6 SIAH1 GNA11 RPS18 ELOC CFL1 TBL1XR1 ARL8B PPP3CA VSNL1 RPS15A ACTR2 ELOVL6 KDM1A UBE2D2 SMC1A PRMT8 PSMC1 HNRNPA3 SRC GDI1 SPCS3 AGO3 CTDNEP1 YWHAH ERH BRCC3 STAT3 LSM6 ACTG2 POLR2B DEFB107A KCNK3 AP1M1 TRIM27 ANP32A H2AX SCN8A CSNK2A1 SF3B6 NXF2 ACTA1 SMAD3 RHOA ARF5 SPPL3 HNRNPC USP7 TUBB4A TBPL1 DCAF7 NUDT21 SNRPF ACTR3 PDIK1L DDX6 H2AZ2 CSNK2A2 RBPJ HMGB1 CNIH2 GRAPL RAP2B ARPC4 MACROH2A1 TRA2B FADS1 EIF1AX DHX15 CNBP DLG4 CSNK2B PHYHIP SMARCB1 KLHDC10 KCNJ8 MTCP1 CAMK2N1 RAC1 TARDBP NR2F2 GRIN1 TPM1 RAC2 NFIX MAPRE2 RBM39 UBE2E3 RBM10 EIF5A SMNDC1 CBX1 ATP6V0C NACC1 GPR88 RPS4X TUBB ARF3 MAGOH PSMC3 CAMK2A EZH2 MEIS1 KRAS GFPT1 RPL23 U2AF2 H2AZ1 MAPK1 CYFIP2 SMC3 PABPC1 RDH10 ARL1 SNAP25 GRIA3 UBE2B VCP SF3B1 YPEL1 SLC25A14 RHEB RPL30 OGT PSMC6 UCK2 RPS26 ILF2 SUMO1 CDC73 SSU72 CASK PSMC4 EIF2S2 ELAVL1 SMAD2 RAB1A STAG2 STEEP1 SPACA5 CAPZB KLHDC3 ZNF706 CLTC
